Paper: PMC12412222
Gene lists read by software from the paper's tables and supplementary files (Rummagene). Names were converted to human gene symbols, whatever the organism studied; row order is not kept.

Column: DataSheet1.pdf-0-Supplementary_Table_1_SFC_Antibodies
Genes (14): CCR4, CCR6, CCR7, CD14, CD19, CD4, CD69, CD7, CD8A, CXCR3, IL7R, KLRB1, NCAM1, SELL
